Paper: PMC12403631
Gene lists read by software from the paper's tables and supplementary files (Rummagene). Names were converted to human gene symbols, whatever the organism studied; row order is not kept.

Column: 13045_2025_Article_1738.nxml-Table_1-Enzyme
Genes (30): ZDHHC1, ZDHHC5, ABHD17B, ZDHHC4, ABHD8, ABHD17A, ZDHHC7, ZDHHC18, ZDHHC17, ZDHHC24, ZDHHC3, ZDHHC15, ZDHHC23, ZDHHC20, ZDHHC21, ABHD10, ZDHHC14, ZDHHC11, ZDHHC2, ZDHHC6, ZDHHC12, ZDHHC16, ABHD16A, ZDHHC19, ABHD17C, ZDHHC13, ZDHHC8, ZDHHC9, ZDHHC22, PPT1
